Source: Rummagene, which extracts columns of genes from supplementary tables. Genes are given as human symbols even where the study used another organism, and not in the table's order.

Genes (7): ABCB1, RYR3, RYR1, GAPDH, UBC, RYR2, YBX1
Column: 12916_2021_Article_2173.nxml--Gene
Caption: The total RNA was isolated using TRIzol reagent. Then, **1**  Oligonucleotide primers in quantitative real-time PCRRatabcb1aabcb1bRYR1RYR2RYR3GAPDHMouseUBCHumanABCB1YB-1P300

Paper: PMC8653610
